Paper: PMC11584790
Source: Rummagene, which extracts columns of genes from supplementary tables. Genes are given as human symbols even where the study used another organism, and not in the table's order.

Column: 44271_2024_161_MOESM4_ESM.xlsx-Contents-ST1
Genes (13): CRYBG1, KLF6, ST14, CDK2AP1, CADM1, DENND2B, IL24, RECK, ST13, CD82, ST18, ST7, MMP11
